Gene lists read by software from the paper's tables and supplementary files (Rummagene). Names were converted to human gene symbols, whatever the organism studied; row order is not kept.

Genes (108): FABP3, PRL, LTF, CXCL13, PRSS22, VEGFA, CCL23, MAP2K4, EPO, IGFBP4, MMP12, CA13, IL33R, CXCL12, SIGLEC6, SHBG, SERPINE1, F11, CCL28, GNS, CCL25, TFF3, GNLY, FYN, GPNMB, NTN4, SRC, RET, PLAU, FSTL3, JAK2, TGFBR3, CSF1R, NID1, NID2, PPBP, IGFBP1, ENPP7, CA6, CXCL6, IL22RA2, INHBA, PAPPA, CD200, IGFBP2, TGM3, HP, PAK6, FN1, MMP1, AIMP1, REN, PGF, IGFBP5, ANGPT2, TNFAIP6, CCL15, BOC, INS, HAMP, CD163, EPHB2, PPIF, IL1R1, SAA1, THBS2, IDS, FCN1, ECE1, EPHA1, OMD, GHR, CST3, PF4, RAN, ICOSLG, CD274, KIT, HRG, MMP9, IL17B, PCSK9, FLT4, VWF, CTSZ, FGF23, BMP1, HGFAC, LGALS3BP, LRIG3, CAMK2B, GRN, SEMA6A, ADAM12, MMP7, DDR1, PTK6, SLITRK5, F7, AGER, BGN, CTSA, GPC3, PIGR, ACY1, CAMK2D, MPO, OLR1
Column: v1.xml-Table_2-Gene_Symbol

Paper: PMC5813489
